Source: Rummagene, which extracts columns of genes from supplementary tables. Genes are given as human symbols even where the study used another organism, and not in the table's order.

Genes (7): ADAM8 CD163 CD4 CD68 MPO CD8A NCAM1
Column: jpm-11-00113.nxml--Antibody
Caption: neutrophil marker myeloperoxidase (MPO). Antibodies, concentrations, and sources of primary antibodies are listed below (**Table 2**)  Concentrations and sources of primary antibodiesADAM8CD3CD56CD68CD163CD4CD8α Smooth muscle actinMPO

Paper: PMC7916368
